Source: Rummagene, which extracts columns of genes from supplementary tables. Genes are given as human symbols even where the study used another organism, and not in the table's order.

Genes (5): DSC1 JUP DNAJC10 HSPA5 XRCC5
Column: ijbsv21p4586s1.pdf-0-Unnamed_0

Paper: PMC12320502
